Paper: PMC10164974
Gene lists read by software from the paper's tables and supplementary files (Rummagene). Names were converted to human gene symbols, whatever the organism studied; row order is not kept.

Column: fneur-14-1080168.nxml--Genes
Caption: broadly into three groups affecting cellular mechanisms, blood vessel wall and blood brain barrier (**Table 4**)  Pathophysiology of genes in sporadic form of cerebral small vessel diseasesCellular mechanismWBP2ACOX1NBEAL1ZCCHC14WDR12/ICA1L, MRPL38ECHDC3KCNK2SLC25A44ULK4ZBTB14EPB41L3PRKCHBlood vessel wallEVLCOL4A2PLEKHG1VCAN, NID2, EFEMP1, COL4A2LOX-ZNF474-LOC100505841SLC39A13Blood brain barrierGPR126
Genes (6): GLA, HBB, HTRA1, MTHFR, NOTCH3, TREX1

Column: fneur-14-1080168.nxml--Pathophysiological_groups
Genes (16): ACOX1, ADGRG6, COL4A2, ECHDC3, EPB41L3, EVL, KCNK2, NBEAL1, PLEKHG1, PRKCH, SLC25A44, SLC39A13, ULK4, WBP2, ZBTB14, ZCCHC14
